Source: Rummagene, which extracts columns of genes from supplementary tables. Genes are given as human symbols even where the study used another organism, and not in the table's order.

Genes (2357): INTS15, ARRDC2, CRADD, UQCR11, C7orf25, AGPS, FKBP5, EFEMP2, FNDC4, SCAF11, DNMT1, TMED7, STEAP2, PCDHGA11, TENT2, SMARCD1, SYT6, TPST1, MITD1, CRLS1, GPX7, MRPL51, AMDHD1, UCHL3, NSUN5, CDR2L, SERPINH1, LARP6, PHEX, FOXP1, GPR176, HDAC7, ATOSA, ERLEC1, SERINC2, BMP4, TPM2, NCAPD2, RAB9B, SLC12A7, BTBD2, NRG1, AHCTF1, EPHB4, PTPRZ1, CNPY4, DNAH9, TMEM163, DARS1, ALG9, ANXA2, MIS18A, TIPARP, CCNT1, C19orf53, PDK4, PIN1, POLR2J3, SRPK1, MEIS1, EGFR, SSBP2, MAOA, SPDYE5, ATRN, ST6GALNAC4, IFITM1, CTNNBIP1, CSNK2A1, BCL6, IFT70A, GTPBP3, ZNF266, NID1, TMLHE, STC1, RFFL, FASTKD3, ASAP2, BTBD3, C20orf96, SEMA4B, MKLN1, CHI3L1, PRPF8, GALC, YIPF2, ETS2, AHRR, IL13RA1, COXFA4, NFIA, PRKCI, PDHX, RFC3, COBL, TSPAN5, IL15RA, HUS1, MAGEA3, MAGEC1, TERT, COL8A1, NAPB, SMARCA4, DNPH1, OR2A42, SEMA3B, LRRC8E, APBA2, GPRIN3, ARFRP1, COX5B, RPP40, MKNK2, RBM19, TCF3, CTDSPL, RASAL1, RPUSD4, B3GNT7, DCP2, PROCR, TMEM87B, CDH2, RPL24, TOM1L2, VASH1, ADARB1, RNF181, PRR5L, TRMT11, NSUN6, FARSA, HSPB2, RAD52, ABCA8, ING4, NAT9, CRYAB, AGR2, GUCY1B1, CHCHD5, SPRY2, PRPF40B, CREB3L4, TEAD4, MTREX, PIEZO2, TFE3, POM121C, GABRE, ADORA2B, ZCCHC24, PTPN12, ARHGEF12, FUZ, COX10, NDUFA2, MT1G, PDIA4, TRMT6, ZBTB44, DHRS7B, AMACR, HK1, TOP3A, NLE1, LAYN, TXNDC17, RPS23, TMEM126A, LTBR, PGAP1, SHMT1, NME1, CEBPB, SAA2-SAA4, MYL5, EAF2, RCL1, ANKH, EMC6, MSL1, ELK1, TGDS, DPYSL2, RNASEH2C, CD38, MRPL32, ARIH1, UBA5, PDGFC, CMTM7, KLHL5, MPV17L, CCDC127, DHCR7, PMPCB, MMP2, DVL2, LIN7C, MALSU1, UXT, ACOX2, PSMC3, MANF, STAMBPL1, ENPP2, ERGIC3, TBC1D8, FBXL12, SRM, CMAS, UBALD2, BTF3, RPS28, ZFPL1, FAM185A, NDEL1, MZF1, HMBS, PAXBP1, STX10, MAP3K13, GTF2F1, XPOT, MLLT1, ZNF558, SCHIP1, KIF21A, LCLAT1, TMEM198, FNTA, HM13, MSANTD4, CLPB, KCNK5, PDK1, MCTS1, RRP8, NCALD, MGAT5, EEF1E1, MRPL15, CRCP, TRPV4, TMED2, CRYBG3, RPE, GNL3, DDX39A, WDR73, PARM1, C6orf141, SAP18, C1R, TRIM23, POTEE, ICA1, HIBADH, KDELR2, FDX2, GGT7, NUP205, COL3A1, LTBP3, PSMA7, IFT57, S1PR2, RASD1, HLA-DRB5, NR1H3, TMEM248, PPAN, MAGEA2B, CFI, MRPS26, FBXO22, CRK, MRPL54, VAPA, RICTOR, RPL23A, RHOD, FSCN1, RPL37A, OXCT1, ORMDL1, OGT, SLC25A30, COX7A1, MANSC1, STX1A, UBL5, SEMA3E, C1QBP, PKDCC, PBX3, NFU1, OSMR, PFKFB3, CNTN5, KIF3B, SYBU, NFIB, PPP3CA, NPEPL1, RNF216, STRAP, COL19A1, SLC12A9, CNTN3, GOLGA3, SUCLG2, CWC15, TTC39C, PCDHGB4, OCEL1, PKP4, NFASC, EED, NUP88, MRPL14, AHR, COL4A1, NPDC1, ECE1, DRG2, LMNB2, ATL2, RAE1, FBXO3, CCNL2, UPF3A, ARHGAP29, EPB41L2, CAPS, WNK4, STIM2, TPTE, SESTD1, IK, ECSIT, MRPL33, SOD3, PEG10, SBSPON, TBXAS1, EIF2S3, MSMP, TMEM259, TMTC2, PURA, RCAN1, SERPINA3, STEAP3, PDLIM4, KCTD9, RUNX2, SIN3B, POTEF, ATXN7L3B, FMOD, SLC25A12, EDEM2, RGS5, MYO6, PARP16, ILF3, CCT4, IFT52, PGK1, WIPF3, ZDHHC4, LRRK2, AKAP12, MAPK14, ALG5, FOLH1, SF3B2, ZDHHC15, PRLR, SYS1, ATP1B2, ANGPT1, ADAMTS9, CAP2, KDM4C, PRRG1, PPP1R18, SLC5A3, CDON, HEPN1, SPOCK1, JAK3, KCNMB4, TAF9, PUS7, POLR1F, TTC32, FAM219B, POLR1H, FMC1-LUC7L2, ACVR2B, CST3, IFITM3, NR3C1, KRI1, MATCAP1, KCTD3, RALA, KLRC3, ZNF232, USP39, IL6ST, RGS19, PSMB3, ZNF253, HIBCH, DNALI1, PDZD2, ZNF626, GADD45GIP1, KIF16B, ULK3, LZTFL1, PYCR1, ADAMTS5, TMEM258, CCT8, ZNF358, SMUG1, MLEC, NUDCD3, SLC33A1, TMEM175, IFRD1, TPD52L1, LAS1L, CHMP5, TNFAIP6, MAK16, UBXN6, PRPF6, NRCAM, SETD4, BACH1, CHPF2, OGFOD2, IGFBP2, COMMD9, EMILIN1, TAB3, C5orf63, TGFBR3, EIF3F, KHDC4, DENND4A, GTF2H2, SMIM15, ADCY6, YES1, ITGA2, EYA4, CHCHD2, ERCC5, ZNF286A, IFNGR2, GPATCH11, LONP1, NXT1, NFRKB, CAVIN3, DDX3X, SBNO1, FBXW9, AKAP10, ITGA6, SERP1, BACC1, OGG1, APMAP, ROMO1, STRA6, TENT5C, EXOC3, NDUFA13, CIB1, CAVIN2, SLC39A3, CERS1, MRGPRX3, FAM156A, GPANK1, CD320, UPK3B, TC2N, ARHGEF5, CYREN, CPVL, COL18A1, GGH, ATP10D, RPL4, KLHL9, TBC1D23, MRPL34, FAM184B, GABRA3, DDX49, ALDH3A2, MAP2K2, OAZ1, MYBBP1A, UCKL1, YAP1, MLKL, SNAI1, ZNF107, AGAP1, VARS1, BBS2, IGIP, SNURF, TRAPPC5, DCTN3, MAGEA4, PPFIA1, GPR108, FBXO11, BIRC2, COG3, RANBP6, TMEM205, SAAL1, PSMA2, IER5, PSMB6, RPS4X, PPP1CB, POGLUT3, CHGB, PDS5B, MRPL23, MRM1, DMRTA1, VCX3A, ZNF577, RAB3D, ZNF433, COPE, CLU, ITGA10, CSTPP1, TXNDC15, FGFRL1, GABPB1, SIRT6, KCTD12, MRPS17, NIPA1, IVD, ZNF844, TRIP10, GDNF, ZNF208, HRNR, EIF2AK3, SSUH2, UAP1, NDUFS6, TRA2A, CAPZA1, REPIN1, TUBG2, CIAO2B, SEC14L2, LMAN2L, GPC6, TM9SF2, SEC24A, NCEH1, C1QTNF3, JAG1, LPL, PLCB1, MOB3A, UPF1, TUFM, HORMAD1, CTNNA1, SEPTIN8, TECR, STK32B, MAP4K4, SMAD3, VAMP4, CEBPD, MGMT, NELFE, TMEM255B, IFT74, SLC39A10, B4GALT1, DUSP15, MYCBP2, CD79B, VPS26B, NOP16, GBP2, CASD1, ZC3HC1, FOXO1, MXD4, FABP7, MAP2K5, ETFB, CLN5, HEBP2, GPR153, EPN2, CDKN2B, PCDHB11, ACSS2, CAMTA2, RHOB, CILK1, PLCXD3, PAK1, MKRN2, ZNF521, HOOK2, RPL19, CDV3, SNAPC3, TNPO2, OSBPL6, NECAB3, LUC7L, SPP1, SLC20A1, TM4SF1, RDX, PRELID1, HMG20B, LSM5, SP1, TARS1, STT3A, ATP5F1E, JRK, GPR75-ASB3, LRIG1, SCRN1, GTF3A, ETV1, HBA2, RBIS, CPNE8, ATP6V1F, PCDHB10, MEST, TMEM161A, FCGR2B, LAT, IFT56, PPIL3, ARHGEF28, CCDC77, ANGPTL2, DOT1L, SLC5A6, CLTB, CCDC80, RETREG1, KCNMA1, RPS11, DIDO1, CUX1, ZNF317, ZNF14, PLXND1, TPI1, SP3, ATG16L1, PGAP2, CEP72, FCGR2C, BPIFB1, MRPL42, UBE4A, ELP5, CLPP, NRIP1, REXO2, ZW10, SSR1, LYAR, SPDYE2, SINHCAF, PCCA, HLA-DPA1, RSF1, ZNF506, GAP43, ZNF202, RND3, RGL1, AKR1C3, ARL6IP4, TBC1D4, QTRT1, GTF3C3, TSSC4, RGL3, DEPP1, CPS1, KLRC4, TPBG, SPAG4, ARRDC3, TRPC4AP, HILPDA, ZNHIT1, LRP4, ASL, NUCB2, RBP1, MRPL45, TLR2, TMEM123, RNF130, CFB, FZD3, ARHGEF18, DNAJC12, HEXIM2, ATG4A, GSS, ITM2B, WIPI2, CLIC1, PUS3, RPL39, VBP1, FZR1, ATP5F1D, PTPRF, COQ5, NR2F6, ABCB4, MKRN1, PPIA, PET117, COPB2, MYO7A, EVI2A, SLC38A1, FBLN5, MPDU1, STOML2, RFXANK, TSPAN13, POLR2M, CEP15, AP4M1, SMOX, GAGE4, TMED4, AKR1B1, PSMG3, TMTC4, DGKZ, SUOX, DNAJC15, ZNF254, MCM7, SETD7, MTX3, IGSF10, TARS3, PLSCR3, GOLGA8A, TVP23C, GALNT5, PDE4D, SRSF9, MRPS5, RINT1, MAN1A2, ZNF335, IER3, PPM1M, SLC4A7, RPS21, GLCCI1, CDK2AP1, AP3S1, YJU2, VIT, MRPL2, PGF, TMEM158, CSNK2B, RALGAPB, BRIX1, MRGBP, LGR4, ATG12, NUP160, KANSL2, ARRB1, STK38L, TEX261, MT1X, TRAPPC4, METAP2, DDX10, SNX24, COPS3, PAFAH1B2, POMP, SUSD5, PTPN2, PLCD4, SDHA, CYP51A1, COTL1, EIF2AK1, PLXNA3, FEZ2, ANTXR1, CLIP4, CCDC14, GPN1, RPL9, POTEM, PCDHB8, DHRS13, ARB2A, BAGE5, ZC3H15, LBH, QTGAL, DPY19L1, COL5A2, NNMT, SRPRB, ZNF26, NELL2, ARFGAP2, ZNF287, TSR1, HOXC13, CANX, PREX1, CCDC86, YIPF3, LSM3, ZRANB2, S100P, FAM174C, TOP1, NR2C2AP, PPME1, NR2F1, LST1, KIAA0753, SERBP1, MCHR1, PRR4, GLI3, CHMP2A, ASXL1, PLD2, FAM47E, NR1D2, EXTL2, MRPS22, NCOA7, TBX3, FAM3C, GEM, BOLA3, PCMTD2, FCRLA, GAS7, PGBD1, RNF145, C1GALT1, MRPL21, NMD3, SMARCC1, IRF2BPL, RAP2A, MUC15, CXXC5, RPRD1A, TRIB3, TTC1, TRAPPC1, TRIP13, NDUFS4, HLA-DMA, G0S2, PRKAR2B, TNF, MIB1, ZMYND8, SNRPD1, CMTM8, SLC9D1, USE1, TBC1D3C, RABEP2, ABCA5, RIN2, PON3, PFAS, ANO1, MAG, SUGP2, STEAP1B, COL6A2, ZNF783, KLHDC10, CHPT1, HAPLN1, PAGE2, MED13L, DENND11, SNUPN, STMN3, AP3B2, ALDH1A3, SMC1A, MTRR, PXDN, KCTD1, NGFR, POC1B, SERGEF, CD70, ELOF1, ATP5ME, TRMT61B, VCX3B, EDIL3, MRC2, FEZ1, RIN1, TNFRSF6B, CPE, TYW1B, POLRMT, NDUFA1, NPTX2, STON1, ENO1, TFG, ST8SIA5, MAN2C1, BRD4, GPCPD1, C6orf62, C19orf25, MBD3, KIF2A, CWC27, CSTA, WDR74, BAGE3, PIN4, FAU, ZNF493, LMO4, RNF168, TNFRSF4, HID1, TMEM168, SLC35F2, THOP1, SHFL, ZNF300, RBM7, PIGU, NRN1, TAX1BP1, BSG, CRBN, LGALSL, AIP, CSMD1, MERTK, ZNF532, TMEM237, XAB2, FLNB, TSPAN11, CTDSP1, RPAIN, PURB, RELL1, CTBS, PDCD6, TMTC3, GPS2, PPIC, SRSF6, PARD6B, CNTROB, TAF1D, BCL2L2-PABPN1, GFRA3, WBP4, OSBPL10, CBFB, RPLP2, MAGEA1, TPT1, BMI1, HYOU1, DNAJC2, CHN2, CRIP2, MRPL36, CDC123, SPON1, DUSP16, ACTR6, ARHGEF6, ATP2B1, RTN1, ANGPTL4, LAMC1, GAPDH, VCX, DIMT1, RBM28, ZNF117, CCN2, MT2A, ABCA13, TIMM17B, GLT8D2, HMGB1, EIF3G, OBSL1, PMP22, LRP2, GNAI1, TKTL1, AQP1, MIIP, FANCL, EID1, HNMT, PHF14, KLHL26, C19orf44, BRD9, SLC44A2, MLF1, SLC41A2, P4HB, CLPTM1L, COPG2, PAN3, NONO, DCBLD2, LPIN2, KRT12, NUDT15, PABPC1L, PDGFA, AP3D1, HSPD1, ATP13A3, COL9A3, TPD52L2, GOLIM4, ERGIC1, PRRX1, ABCG1, PIGT, CHL1, YWHAE, COL6A1, FKBP4, POGLUT1, DERL2, SRP14, HNRNPH1, SLC1A3, BLTP3B, POFUT1, MAML2, TMED9, RESF1, ESF1, MTRF1L, UBXN8, CCDC144A, GLS, MIDN, MIS12, NHP2, GUSB, PKIG, TIGD7, TNFRSF21, MACROD2, MRPL53, ZNF443, ADAMTS4, ITIH5, ELAC2, RPL27, VPS16, TVP23B, CLCN4, MAU2, PXN, ABI2, TGM2, FHIT, DMPK, PM20D2, CACYBP, COX7B2, CETN3, TRIM36, LAMB3, PKN1, TRO, IMPA2, WDR83OS, NDRG1, MRPL38, EXTL3, ITFG2, MRPS24, TESC, NDRG2, ZNF133, NDUFS7, FXR2, MRPS30, TM9SF4, UFM1, TNFAIP8, PJA2, RMND5A, PPIB, PCOLCE2, MAGEA10, FAM114A2, NCOR1, LAMA5, PITPNA, PALMD, TANK, PON2, ALAS1, SPATA13, DOHH, EI24, SLC22A17, TRIM51, RPL10, TBC1D19, DNAJC3, ACTR3B, CFAP298, NDUFB7, HBB, FCHO2, TBCA, SMTN, PTCHD4, HELB, RPL37, STAT5B, AGMO, YWHAG, TXNDC5, PGM2, AQP3, ACADL, CAAP1, LRRC59, MAGEA12, PRDX2, SAT2, CCDC71L, METTL5, ZBTB35, WDR6, STAMBP, MMD, CHD3, CAMP, ID1, RTF2, NELFCD, AGFG1, TRIM5, C1RL, PHC2, WDR12, SH3RF1, N4BP2L2, DTD1, IMP4, PRPSAP1, KIFC3, MMP16, ATP1B1, CCNG1, DDA1, RARG, TTC14, HBEGF, DNTTIP1, SH3GLB2, RAB31, NDUFA7, RAD23A, NACA, MAP1B, MRPL4, F5, SERPINA5, APLP2, MMADHC, WDR83, PLA2G4A, PHF19, USP53, EPS8L2, CDADC1, MCTP1, PIP4K2B, RNF114, SHMT2, ZNF708, CHN1, ITGB4, F2RL2, PDCD2, TNFRSF10B, AASDHPPT, CEP70, ZNF136, KCTD6, PGM2L1, TUSC3, BIVM-ERCC5, EIF2AK4, COLEC12, ZNF561, R3HDM2, SKAP2, STAU1, MIX23, RPGR, SPAG7, PHLDA1, UBAC2, IFT46, BRAP, MAP2, TTC33, CSAG3, GNG4, HS6ST2, RNASE1, RAB22A, ACOT8, RAB11B, CSTF3, SLC25A37, LIFR, RPL35A, PCSK1, MPV17L2, SLC12A2, TFAP2B, PDRG1, LMBRD2, SRGN, SEPTIN6, FKBP9, TMEM178B, METAP1D, CMSS1, HOMER3, NFIC, E2F4, PGCKA1, AFAP1, LPAR1, ANKRD10, MED4, CEACAM1, EMG1, PHLDA2, PELO, TICAM1, LRPPRC, SFRP1, TGFA, CES2, NUPR1, BAG4, RXRG, KDM1B, PCDHB16, FRG1, TIMM13, KAT5, PTK7, PHACTR2, RFC2, CALHM2, RPS13, CTAGE4, GALNT4, NCOR2, ADSS1, CLIC4, ZNF275, ATP5MG, EEF1AKMT3, SSBP1, SUB1, ADAM17, SOSTDC1, ENTREP1, ARPP21, GLRX, PODXL, PIAS4, METTL4, BYSL, PLTP, PDGFD, MXRA8, PRKRIP1, ZNF560, HSP90B1, LAMA4, RPUSD3, C17orf100, NME1-NME2, RPL6, ZYX, LPCAT1, BAZ1B, SLC4A3, MAP9, SNX2, B3GNT5, SCO1, PLA2R1, TAGLN, ZNF680, KIAA1217, WDR91, MSH6, PCDHGB7, SPPL2B, CCDC159, CYP3A5, ECHDC2, ITGB8, GNG11, CPXM1, CTTN, MAP1LC3A, SAA2, NAA20, ZNF121, CLPX, HLA-DRB1, ELL, DND1, ELOVL2, CDK2AP2, TIAM2, HDAC3, EIF3B, NAMPT, TRAPPC8, TIMM8B, MAP3K20, ITGA5, ZNF736, CALD1, KRT18, GID8, CMC4, MEOX2, DCSTAMP, RPS6, PICALM, RPL36, SOCS3, FAM50B, BAGE4, MAOB, YIPF6, DNAJB2, PEX16, PELI1, ZNF627, SLC43A1, COPZ2, C1orf198, RABGEF1, ADPRM, PDHB, EIF2B5, ZFAND2A, ZHX3, LACC1, SPON2, PRDX5, DHH, APBA3, TTC19, C1S, PRNP, RPL32, ANKIB1, LTN1, EVL, AZGP1, TRIM9, B9D1, MGST1, MCU, TREM1, ITGA1, HINT1, SEL1L3, ZFP36L2, SEPHS1, SENP5, AEBP2, TCP11L2, HTRA1, HIPK2, CAPN5, DPYD, MEGF10, NCK1, GLRB, ATPAF2, FOXC1, GATD3, REST, DNAJC21, LYSMD1, GOLT1B, ZNF439, DEPDC7, SLC6A6, KBTBD6, EFNA5, DSTN, FAM216A, MINDY4, WDR18, STK17A, CDK5RAP1, CIAO2A, EFR3B, KRABD3, REEP2, ELL2, TUBGCP3, EIF2A, CST7, ZNF93, RAD1, HPCAL1, SART1, LOXL3, PLOD2, RB1, ZNG1B, SLCO4A1, RFTN2, ARHGEF26, SESN3, RPS14, SAA1, IDH3B, SERPINB1, TEX30, FKBP2, NGEF, UBXN1, PNPLA8, FKBP10, GRPEL2, TBX15, NFS1, PFDN5, SNTB2, TBL2, ENPP4, RBM26, RPS27, LRP5, B3GAT3, ATP5MC2, APTX, ZNF562, KCTD11, MTRF1, PPAT, KHSRP, DDX27, EIPR1, YJU2B, CSTF2, ABCC4, MEF2A, EPB41L4A, MED16, WFDC3, SGCB, BCL9L, SNRPB2, JUP, SMN1, IL1RAP, KCTD14, MLLT3, RPL23, MEA1, SPTSSB, REG3G, ALKBH7, MPI, RNF26, FZD7, JMY, SORD, DUSP1, LRWD1, SENP2, PHB2, CSF3R, EIF4B, ZNF77, LPAR6, ZZEF1, GNAS, ICAM3, UPK3BL1, NEDD4, QRFPR, MICOS13, INSR, NKAPD1, TMEM150A, VPS33A, MPLKIP, TMEM256, OR2A1, TRIM24, FNDC3B, PARP4, TMT1A, MAP3K2, SLC35F1, RPN1, ARGLU1, PTCD2, BUD23, PANK2, SRPX2, CADM1, MACROH2A1, ZNF12, COL1A2, SERPING1, TTR, IFT172, CSNK1G2, ZDHHC13, CRIM1, DUSP5, ITIH6, PLIN3, BAG1, KCNN4, TIMM22, DKK3, ZNF559, EIF6, SLC44A5, SMG6, DLX1, RPL7, FAM20C, SRPX, ASNS, TRIR, SCML1, CCT6B, SNX1, SKIC2, TNFRSF19, EIF4A1, POLR2H, ZMYM2, GEMIN6, DKC1, PTN, ETV6, ZFAND1, RUFY1, VEGFA, ARL4D, GET3, SMARCA1, MAP2K7, DYNC1I1, DCUN1D5, SMIM7, ZNF449, RPLP0, APP, FREM2, UNC80, ARHGAP32, BAALC, GPR22, CXCL2, ZNF3, DNAJB9, LSM7, CPD, TP53, USP24, TRIM16, CSAG1, UBE2G1, CDC25B, CHRNA6, EOLA1, FAR1, MT1F, GBE1, GALNT7, FOCAD, MAFG, PHB1, RANBP3, NSRP1, LMCD1, RAPGEF5, DHRS3, SLC1A1, CNDP1, ESD, ACSS1, MRPL22, GPX4, TF, CHI3L2, WDR46, KLHL23, GPC4, SEZ6L2, SYNPO2, EEF2, PAGE2B, LTBP1, VCAM1, HKDC1, PHKA1, DDX1, RAC1, CARS1, NBEA, TBC1D1, ALKBH5, CLDN11, PTS, BMERB1, HOXD9, PDE4B, MIMS1, COX8A, SQOR, KLK6, POLR2E, ADCK2, SORCS2, WTAP, FOXRED1, CCN6, TMX4, GADD45A, SCAMP1, RBP5, RPL26, NOMO2, CUL7, GNG7, IGFBP6, NAPG, NDUFAF5, OTOR, VRK2, RILPL2, CD302, FAM32A, GJA5, FBXO9, GLIPR1, RSU1, PIK3R2, TMEM45A, MTCH1, COX17, SOD2, SDHD, EIF3M, SERPINF1, ARHGDIB, COG6, IMMP1L, POLR1B, GNAI2, SND1, MRPS6, HK2, HARS1, SOX8, NPAS2, TRIM56, SEC61A1, RAB28, BIN1, KLRC2, REM1, ZNF100, SNRPB, ZEB1, USP11, NCOA3, PLAC8, B4GALT6, COL11A2, TXLNG, VPS11, ZNF675, SMIM3, PARP3, EIF4EBP3, DNAH2, ABT1, TRNT1, HDAC8, MPRIP, DPF2, WIPF2, WWTR1, CBX3, ELMO1, ALKBH3, AKR1C2, ICOSLG, CYB561, ABCA1, ZNF138, SNORC, IRAK1, CCT6A, GNA12, PFKFB4, MINK1, IGFBP4, MXD3, NUBP1, USP22, EIF5A, RRP9, PPP2R2A, ARFIP2, CHMP7, AHCY, SUCLA2, CALR, R3HDM4, TNFSF13, SNRPN, RNASEK, MAGEA6, HLA-DPB1, MGP, TVP23C-CDRT4, TPRKB, BDKRB2, PTRHD1, AP1M1, SH3BGRL3, GAGE12J, ARMCX2, CADPS2, WIZ, ZNF655, ABCA6, CALU, TMEM126B, DGKQ, CACNA2D4, PIGL, DNAJB11, BCR, NOL3, DZIP1, BLID, PRKAR1B, TBL1XR1, CHSY1, GTF2H1, INTS10, RPS27A, SYNM, SYNPO, ZNF148, MAGEC2, LYPLA1, AAAS, RPLP1, KDM5C, OVCA2, SMARCA2, PAFAH1B1, FN1, MPHOSPH10, NREP, CNTNAP3B, SDC2, CCDC124, FKBP8, LAPTM5, FAF1, FLII, SH3KBP1, UQCC6, PMEPA1, ADI1, METTL16, FIBP, AVL9, F3, ARHGEF35, HSP90AB1, MRPS18B, SHISA4, TNIP1, STAG2, ADM, TIMM44, MKKS, NDUFC2-KCTD14, RGL2, ERV3-1, VWA5A, GADD45B, C5orf58, RAB24, PTGS2, RXRB, ZNF799, COMMD7, AMMECR1, RBM39, CAMK2N1, UQCRQ, OSBP, PLCB4, EXOC4, PRKCA, CCT7, ZNF860, ANKRD13A, RAB3IP, SLC43A2, LAMB1, FHL2, AKAP11, DPM1, PRKAB1, SERPINB6, SLC35D1, SLIT2, RCN1, PPP1R1B, NET1, INHA, DHPS, CLK4, PAIP1, DDR1, NCLN, MAN2B1, RPS6KA3, MRPS31, VAPB, HP, EBPL, ZNF512, CPXM2, CCDC7, EIF4H, ITM2C, ASPH, ITGB3, DOCK6, MFAP3, CLEC2B, ZNF395, TLE2, RNF126, DYNLT3, GPR37, ING3, ZNF791, SRA1, GLOD4, DGKD, CHRM3, PJA1, TP53RK, TNFRSF11B, RPS18, FAM20A, ARCN1, SV2A, SOD1, DDX56, ARHGAP21, PCDHB2, NOL6, THRB, ARID5A, ZNF737, FST, CACNB3, RRAGA, OTUB1, P4HA2, SEC61G, ACP6, PGM3, CCZ1B, SLC35G2, SH3TC2, RPS6KA1, UBE2R2, PCSK7, TPP2, TNFAIP2, SSR4, CCL20, SLC35H1, LMAN2, MUC5B, GPKOW, PCOLCE, EGFLAM, DYNC2I1, INSIG2, B4GALT5, MCRS1, HNRNPA1, IGFBP3, NAA11, EPAS1, TMPRSS5, NMB, CSNK2A2, MED28, ZNF83, KRR1, CHRDL1, CSRP1, PLEKHB1, SENP7, PSPH, CKAP4, GPD2, EIF2B1, ERRFI1, PCDHB12, ZNF431, PCGF3, IGBP1, STK36, MARCKS, ABI3BP, CDC42EP3, TTI1, TMEM131, ZNF740, KIAA0040, PREPL, DDAH1, ACAT1, SHISA2, PDE4A, MLLT11, BST2, PLEKHJ1, KRIT1, TLE5, NFIL3, DHX15, UTP14A, GCDH, RRP15, MRPL17, RAI14, KXD1, PGGT1B, ACVR2A, RPN2, PCDHB7, DEPTOR, SEC23B, FBXL3, UBA52, EIF3J, EPHB3, PACSIN3, ZGPAT, CDO1, FOXN2, VAV2, PTGS1, S100A16, NDFIP2, PYROXD2, DDX47, MRPS10, UHRF2, PDIA5, PFDN4, UBXN2B, MAP2K1, NTM, VAMP1, SSR3, VPS51, TENT5A, TINAGL1, PPARGC1B, POM121, LIME1, GPN3, CCZ1, ESYT2, FGFR1, SNCG, NDUFA11, ZNF609, BAGE, PCGF1, POGLUT2, USP34, TIMP1, SH3GL1, UNC119B, RSL24D1, BRAT1, PDLIM2, CLINT1, TFAP2C, VAV3, SDK1, RANGRF, TBC1D3F, OPN3, YTHDF1, LDHA, CP, SSR2, DLD, BACE1, ZNF91, PRR13, PGLS, PARD3, ARMC6, STK24, WIPF1, DCN, PCDHB6, SNX22, AMOTL1, CCT2, ACADVL, COPS6, LOXL2, EVI2B, FAM171A1, PCDH9, ADAMTS1, VAMP5, SPRY4, ROM1, CASP4, RPL21, ZNF85, ART3, MAGEA2, HEY1, GMDS, SNRNP27, BMAL1, FCGR2A, BNIP1, TMED1, SMAD1, PLAAT2, UBE2H, SATB1, ASPHD1, GAMT, CPNE1, RPS25, COPG1, ALDH7A1, AMD1, TRMT112, GRIA2, RYR2, TMEM167A, RFX2, PCDHB5, CNOT2, FLOT1, TCF7L1, RPL41, CA6, CALCOCO1, ZNF43, ZNF92, HIF1A, CACNB2, KLF9, MAPRE1, ADCY2, XPO6, HSPH1, MNT, MVB12A, CAVIN1, SERINC3, CERS2, LRTM2, AIM2, FAM8A1, EDA2R, DCTN4, PLCG1, ABCB7, ATP13A1, DPH1, PEX5, DOCK5, SHLD1, ZNF333, NUFIP1, ST6GALNAC5, SSBP4, DHRS11, DOK5, PAGE5, ZSWIM6, SKP2, RILPL1, NFATC2, TFF2, CD96, C1orf226, TNFRSF1A, ZDHHC20, MYCN, LOX, THG1L, DGKA, RARRES1, SMAGP, FAM117B, PET100, CD163L1, ZNF343, RPL18A, SMIM26, SLC25A11, STX8, PPP1R14B, CHST3, CTBP1, IFITM2, TYK2, CNTNAP3, CCDC9B, RPL31, AKR1C1, SNX21, ABHD2, CHID1, IP6K2, DESI2, KDM4B, B3GALNT1, PDLIM1, THAP5, SH2D4A, NDUFB11, N4BP2L1, MORC4, HIP1, CBX2, SDC4, SLCO1A2, AFTPH, EIF2S2, SPATA18, CSNK1G3, YAE1, CLMP, CEBPZ, CALM2, CTNNBL1, IL17B, SNED1, MCCC1, SIX1, PDIA6, GAL3ST1, PLAUR, KLF5, NKIRAS2, TMEM216, DAZAP1, SPARC, PNMA5, TBC1D8B, MT1M, SEMA3D, BET1L, TRAM2, DAPL1, TRMT1, PLBD1, TRIL, OFD1, DPYSL3, RNASEH2A, DNM2, BBX, ID4, RNF175, ZNF177, GRPEL1, SRXN1, OBI1, CSGALNACT1, PECAM1, COPS5, COX7B, MRPL48, CYP4X1, WDR70, POLR2J, ID3, MAGEB1, TRIM44, PRPSAP2, FHL1, BABAM1, COX7C, MCOLN1, DIXDC1, C12orf57, RBMX2, BIVM, UCK2, EFNA1, SRI, HSPA5, SYTL4, NDUFV2, KANSL1L, TGFBI, PCBP2, MGST2, CD9, SPARCL1, EEF1G, RAMP1, SARNP, RBPJ, RPS15, CYTL1, PRICKLE2, ST6GAL1, GABRA2, HARS2, IRAK3, RAB6A, LRATD2, POLR2C, MARCKSL1, PNPLA6, ACP2, SNX10, TDG, UBE2B, GALNT1, FEM1A, CRNKL1, AGK, RAPGEF4, KAT2A, BET1, GTF2F2, MGLL, FAN1, DLX6, DDX41, TANC2, LARS1, HYAL3, LRRC1, RNASEH1, NSA2, ETFA, C1QTNF1, COL4A2, RRAS2, POLR3E, EHD3, DOCK4
Column: table_s1_trajectoryderivation_elad055.xlsx-Cluster_DE_Genes_Summary-Cluster_2_AP2_Up

Genes (455): PMM1, ERBB3, CTSK, MAP3K11, GSTP1, VAT1, ASAH1, ACP5, MBP, ADIPOR1, RBX1, IHO1, TAP1, TMC6, FOS, LYRM9, S100B, ANAPC16, PMEL, NEDD4L, ATP6V1E1, M6PR, NR4A3, SLC45A2, CELF2, ST3GAL6, TSPO, IFI44L, BCHE, NUP50, YWHAZ, TYR, AIF1L, ZFP36L1, SGCD, COX6C, EPG5, GSN, FXYD3, CA8, LMF2, SPTAN1, ZNF706, RNF185, CEP170, PSAP, MFGE8, DAD1, ST6GALNAC2, UQCRB, ATP6V0C, ABCB5, STXBP2, TTC39A, STAT1, RAP2B, TSPAN7, REV3L, OAT, TOB2, RAB7A, ANXA5, BEST1, TNFRSF14, TRPM1, CD44, NEK9, NICOL1, KLHL22, TSPAN10, SPIRE1, ELOVL1, IGFBP7, CSTB, ATP6V1G1, NPL, RUFY3, PPM1H, CDH3, RAB38, SLC27A3, IFI6, BEX4, FBXO7, CARD16, FMN1, SCARB2, H2AJ, ALDH1A1, EIF1AY, MYO5A, APOE, BCL2A1, SAT1, LMNA, STRIP2, FARP2, C2, TMEM51, HPS4, DDX17, RPS26, TM7SF3, EIF4EBP2, CD63, HLA-E, RTP4, LGALS3, IGSF8, STMN1, AHNAK2, USP54, BNC2, ENTHD1, KIF17, TYRP1, TIMM23, SLC7A5, TGFBR1, IFI27L2, DTYMK, SGK3, ACTG1, BIRC7, FTL, EGFL8, H2BC12, TDRD7, ZEB2, GDF15, H2AZ1, OSTM1, DYNC1H1, MX2, NSG1, RDH5, CYB5R3, MSRB3, THEMIS2, SF3A1, GCNT2, PLXNB2, SERPINA1, IL16, XPNPEP3, PLA1A, CDC42EP4, HFE, DCT, HPS1, ALCAM, SLC39A6, APOD, EFR3A, HLA-A, IFI16, TRAF3IP2, METTL9, UBE2L3, ZNF608, TIMP3, RGS12, BLOC1S1, TFAP2A, APOL1, LZTS1, PLXNC1, MGST3, CAPG, UFD1, ENDOD1, PTP4A1, SLC39A11, PCDH7, TRIM2, SPECC1, GMPR, HLA-F, VEPH1, NUP93, LSR, MICAL3, QDPR, SLC31A1, MLPH, ESRP1, PLEKHA5, KIAA0930, TUBB4A, SOX10, TMED10, NDUFA6, LYST, RPS6KA5, TTYH2, LAMP2, PTTG1IP, LAMA1, GREB1, CELSR2, SULT1C2, MYH9, HES1, CASP1, LY96, ITPK1, PSME1, SPESP1, EIF3L, TMEM184B, RDH11, ETS1, CD46, APOC2, ZNF280B, B2M, RGS10, TMEM255A, ANKRD44, CDH1, MYO1D, APOC1, IRF4, BCL2L13, HLA-G, FAM167B, BHLHE41, MLANA, MCAM, EEA1, SYNE2, PYURF, EEIG1, ARSA, AEBP1, FDFT1, ITGA7, MED15, SLC19A2, EZR, HNRNPF, TMBIM6, MATN2, TMEM59, AVPI1, PHACTR1, GPR137B, RGS20, CTSD, SDCBP, PRAME, CAPN3, SNCA, KCNAB2, IGSF11, P2RX4, EVA1A, GYG2, NPC2, STOM, RGS1, RPL7A, NLGN1, SORT1, DGCR6L, RPL12, PPM1K, LGALS1, SYTL2, GNG10, SPINT1, TUBB4B, S100A13, RPS4Y1, CHD9, DAZAP2, FLNA, HLA-C, IFI27, CFL1, CNDP2, HOXB2, MMP14, SCUBE2, PROS1, DDX5, LONP2, BAIAP2, SREBF2, CCDC50, STAM, TRIML2, GRN, DUSP10, C21orf91, NRP2, ABCD1, RENBP, NHSL1, SRRM2, PIGY, DUSP23, DNAJA4, HAGHL, TIMP2, APOL6, ST3GAL4, SNRPD3, RAB27A, FBXO32, ALDH3B2, NAGA, NT5DC3, CTNNB1, PIK3CD, INPP4B, P2RX7, MXI1, GAPDHS, RHOA, PARVB, IER3IP1, HLA-B, LY6K, SHC4, MME, DDX3Y, FYCO1, XRCC6, TSPAN14, GSTO1, MYO10, MIF, SEMA6A, USP6NL, LGMN, ARHGEF17, CYP27A1, OTUD7B, CYTH3, DIP2C, QPCT, SRSF5, TUBA1B, HEATR5A, CELSR1, DLGAP1, MITF, RNF144A, TRIM63, CA14, STXBP1, PABPC1, NMRK1, SH3BP4, SLC24A5, EMP3, ABL2, ATXN10, CDK2, ATP1A1, RUNX3, UTY, KDM5D, S100A1, MAF, ATP6V1B2, KIT, PSMB8, AP1S2, TBC1D7, CPEB2, PIR, GPR143, CTTNBP2, HSD17B14, RPP25, SOX13, GBF1, TMEM50A, CHCHD6, UBL3, STAT2, HMGN2, IRF9, BCAN, CCND1, AFG3L2, MGAT1, GJB1, EWSR1, MRPS25, RPSA2, DPP7, CNN3, ATP11A, GALNT3, SLC25A1, CITED1, TUBA1A, SLC3A2, PLEKHF2, UQCR10, STX7, IVNS1ABP, LSAMP, WIPI1, GPNMB, SCIN, RAB32, PSMB7, KIF6, UROS, PCMT1, HSP90AA1, COMT, DOCK10, STK32A, SIRPA, AGA, DAAM2, RAB5B, PLEKHO2, WARS1, PDE4DIP, PYCARD, CPQ, TTC8, DIPK1A, SLC44A1, MYO1E, SLC7A8, MYC, RPL5, PDE3B, WDFY1, BTN3A2, POLR2F, FTH1, BAIAP2L1, SYNGR1, TMEM98, PTEN, TAPBP, H2AC6, GPM6B, SEPTIN9, PAEP, CTSH, IGSF3, MICAL1, DDX39B, LGALS3BP, SNAI2, RTTN
Column: table_s1_trajectoryderivation_elad055.xlsx-Cluster_DE_Genes_Summary-Cluster_2_AP2_Down

Genes (76): SLC37A1, CHAC1, GALNT18, PRSS21, TMEM204, SLC38A8, CRIP1, MDGA2, IL2RB, CES1, PKLR, RPS6KA2, ANKRD53, OCA2, KRTAP19-1, HTRA3, PRKCB, HSPB6, ADAMTS2, FXYD6, GPR19, HOXA5, CCDC74A, LRRC39, INKA1, PTGDS, KCNIP2, EPHA5, DLL3, MAGED4, TRIM46, GJB2, FXYD7, GZMM, PIK3AP1, SCIN, SLC5A4, TUBA8, RFPL2, TFCP2L1, MAGED4B, FBLN2, PCBP3, ZDHHC11, CHRNE, PTGER3, PTPRU, TEKT5, TMC8, OLFM1, IQSEC3, ALPK3, MID1, TSTD1, RASGEF1A, DIPK1C, FGF13, PHLDB2, MOB3B, PKD1L1, RAB20, PASD1, RNLS, TRPM1, PGAM4, ONECUT1, ZNF536, KIF17, HOXA4, TSPAN10, ACSBG1, KIF1A, EGLN3, MINAR1, SLC7A2, SLC7A4
Column: table_s2_markers_elad055.xlsx-Melanoma_state_markers-M

Genes (67): CADPS, MSC, CYP1A1, ANO5, GNA14, SKAP1, TNFSF13B, PRR16, VCAN, HOXD4, ANXA3, CHST9, UCHL1, MT1A, PDGFRL, FBXO2, UBD, SLC6A9, CA12, CD5L, TENM4, FAM3B, PARP8, ANGPTL7, EPHA3, PDE3A, LAMA2, DNAI3, GFOD1, TUB, DTX4, SORL1, APOL3, POSTN, FBXL7, CMPK2, CCDC141, GPSM2, UBE2E2, CLIC2, GJC3, RBP7, EYA1, JPH1, USP2, COL15A1, KEL, CCND2, MMP8, RAMP3, GPX3, LRRC32, ARSI, ROR1, MAMDC2, FRZB, GYPE, KRABD1, BMX, SYPL2, ADAM23, CRTAC1, OTOA, DPP6, ETV7, GRIA4, TEX15
Column: table_s2_markers_elad055.xlsx-Melanoma_state_markers-T

Genes (72): SERPINA1, PRKG2, CT47A1, C4B, C4B_2, CASTOR1, ACSM5, CT47A2, KLKB1, PCDHGA5, CELF6, TCERG1L, TP53TG3B, CT47A5, SPTLC3, APOC2, ADARB2, C4A, FAM180B, XKR3, SCGB1D2, SPATA31A1, ADTRP, MPZ, CPED1, THBD, MAEL, CAMK1G, CST2, SELENOP, ADPRHL1, CT47A3, KIF6, CDH7, DSP, ZDHHC2, XAGE3, IKZF2, RASGRF1, DOK7, HOMER2, ARC, VSIR, PPL, PAX8, COL4A5, HRCT1, KCNH5, ZMAT1, VNN1, TNFSF4, CT47A4, CT47A6, RDH5, PTPRR, PCDHGA2, OR7A5, KCNK15, FBXO15, FMO5, LDOC1, FIBCD1, SSX2B, CCR10, CT47A11, SSX2, SCUBE2, TRIML2, PCDHGA3, TMEM255A, CD33, TP53TG3
Column: table_s2_markers_elad055.xlsx-Melanoma_state_markers-AP1

Genes (76): CDO1, LRTM2, EDIL3, PPP1R1B, CHRDL1, SNORC, VCX, CACNA2D4, ADAMTS5, CNTN5, VIT, CNTN3, GJA5, CHGB, LST1, NGEF, PTGS2, GPC6, SORCS2, TFF2, SLIT2, ITGB4, SSUH2, GABRA2, TFAP2B, FAM20C, AQP3, NAA11, GLT8D2, AQP1, SFRP1, COLEC12, MAGEA4, KLRC4, TNFRSF11B, TGFA, AKR1C3, KLRC2, SRPX2, PAGE2, KCNK5, CD163L1, GABRE, THRB, PRLR, ACOX2, MXRA8, C6orf141, SPTSSB, MYCN, SYBU, FNDC4, MYO7A, PCDHB7, GAP43, DOK5, HID1, TESC, FMOD, LIFR, REM1, CPXM2, HS6ST2, ANO1, CP, CPXM1, PCOLCE2, SAA1, CYP4X1, FBLN5, GRIA2, NRG1, FST, EGFLAM, HAPLN1, COL3A1
Column: table_s2_markers_elad055.xlsx-Melanoma_state_markers-AP2

Genes (77): PPFIA3, SLC5A4, IQSEC3, SLC38A8, HOXC5, DMKN, DPYSL4, RAB6B, CCL18, HOXA4, RFPL2, SCIN, PKNOX2, TUBB4A, PRR19, LY6K, SPMAP2L, HTRA3, TSPAN10, RDH12, SNAI2, FGF13, APCDD1, TFCP2L1, TRPM1, VANGL2, KLHL35, ESRP1, GALNT18, PRSS21, XG, EPHA5, EGFL8, CHAC1, RAC3, KRTAP19-1, ONECUT1, CCDC74A, MYEOV, ZNF536, TUBA8, CCDC169, RASIP1, PTGDS, DLL3, ACSBG1, CDH15, SLC7A4, CES1, PTPRU, MPP2, GJB2, BCAN, MDGA2, HOXA5, OCA2, HSPA2, DAGLA, KRT14, CA14, LRRC39, IP6K3, HSPB6, CHRNE, MGAT5B, PASD1, TTC39A, PTCRA, MID1, PKLR, KIF17, HSD17B14, CILP2, ANKRD53, FAM178B, TEKT5, KIF1A
Column: table_s2_markers_elad055.xlsx-Melanoma_state_immune_markers-M

Genes (72): TEX15, OSR2, ADAM23, CRTAC1, POSTN, GJC3, FAM13C, SYPL2, MAMDC2, PRSS35, ARSI, GALNT14, SOX2, CYP1A1, KEL, DNAI3, EYA1, BMX, GPSM2, MMP8, MSC, EPHA3, USP2, RNF180, SLC6A9, RASEF, RAMP3, CHST9, KRABD1, NCAM1, CADPS, GNA14, GRIA4, RNF128, MT1A, NR6A1, OTOA, ELAVL4, UBD, CD5L, ANXA3, ROR1, PDE3A, FOSL1, FAM3B, DPP6, SYNPR, TBX2, FRZB, UCHL1, TENM4, POTEG, COL2A1, KCNC2, DTX4, JPH1, COL15A1, ANO5, EPB41L3, SPTA1, MAP6D1, HOXD4, TUB, SOX11, RBP7, ANGPTL7, FBXO2, FBXL7, CYP27B1, WASF3, CHSY3, MORC1
Column: table_s2_markers_elad055.xlsx-Melanoma_state_immune_markers-T

Paper: PMC11979751 (part 4 of 5)
